Paper: PMC9744822
Source: Rummagene, which extracts columns of genes from supplementary tables. Genes are given as human symbols even where the study used another organism, and not in the table's order.

Column: 41467_2022_35423_MOESM4_ESM.xlsx-S2-Unnamed_3
Caption: After IBD analysis and quality control, 40 trios were identified (39 EUR and **1**)  Supplementary Data 1-12
Genes (352): EMB, PTGDS, ACYP2, BTBD10, CACNA1A, TSPAN8, TBCD, RPL14, SRCIN1, HCN2, VAV3, IST1, SGK2, PRKD1, LONRF2, PRDM12, CARD10, CLEC17A, HLA-F, SFXN2, RBAK-RBAKDN, SSBP3, MYO1F, TMEM182, DNM3, ZNF367, AGAP1, ZEB1, ENDOV, MAP3K1, AMMECR1L, UGCG, TOP6BL, MPRIP, AEBP2, APOB, ZNF680, PTGS1, TPTE2, TOX, AFG2B, C9orf153, PODXL, PATE1, ARHGEF19, RALGAPA2, ADAMTS16, TDRP, TNRC6B, DNMT1, GPSM1, SPTBN2, ABCG1, RAB11FIP5, DOCK2, MMP8, PIK3IP1, HTT, COBL, AUTS2, PIK3R1, PCDH12, ERAP1, DMRTA2, IRF2BPL, NAGPA, SPACA3, TMEM121, FAM149B1, IRAG1, PKDREJ, AP1G2, MOG, SLC35F2, CRAT, HIRA, TMEM131L, IRS1, AMPD3, SOX30, LRRC59, ALKBH2, PSTPIP1, FOXC1, DOP1A, GCLC, GBX2, PIGU, KLF17, SIGIRR, LHFPL7, CTH, PPP2R5A, NADK, SACK1D, HAVCR1, XRCC6, STAT5A, CKAP2, KCNN2, NCOA6, MAST1, MIS18BP1, FUZ, SERPINH1, KLF11, MAGEF1, POLR2A, FAN1, CENPP, DHX30, TMEM52, NAPB, CNDP1, BEST1, CLSTN3, ZNF589, SLC40A1, MTG1, ADAMTS8, ASB16, C21orf58, FAM149A, SOX1, SURF1, TMPRSS15, EDF1, NFE2L1, NUBPL, DCP1B, P2RY11, G3BP2, ANKRD40, SLITRK5, AK9, ZNF536, YWHAQ, HIP1R, DNASE1L2, BRI3BP, NAXE, RELN, FER, DUSP16, VSIG10, SERINC5, TCF4, CDKAL1, GPX1, C1QC, LZTS3, LLGL1, MEF2A, SCAF1, LHFPL3, PLXDC2, DST, TFAP2B, PAH, TAL1, NANOS1, TMEM39A, RRP36, GRIA1, ANKDD1A, VEZF1, MTHFD1L, HAVCR2, OXA1L, DCHS2, ZC2HC1A, ADARB1, TRAK1, KCNG2, COL6A3, PIEZO1, CYP2S1, FMN2, PWWP2B, CHRNA3, POT1, FOXE1, THOC7, WWC1, RBFOX1, NDUFAF5, RSPO4, TPP2, MLKL, SYNGR1, COL6A2, RPS21, OTOGL, TICAM1, PCDH15, MCOLN3, TP53AIP1, SGIP1, NOTCH4, KRT9, SLC39A14, OSBP2, ALLC, PCDHB10, MTCL1, SPIRE2, BAIAP2, COMTD1, WDR81, DNAH12, BCCIP, NUDT15, ADCY10, C6orf132, FN1, SENP7, SMPD1, SNX6, SPPL2B, ZNF217, FAM162A, ATXN7, PRDM15, HDAC2, GRIN3B, SH2D4A, TUBB4B, PTPRD, BTN2A1, PEAK1, PRSS37, FDFT1, SAMD11, ZNF212, GID4, IQGAP1, KDM3A, SH3PXD2B, CR1, ZNF783, FCHO2, TRAPPC3, LAMA4, MOV10L1, SLCO3A1, FFAR4, APPL2, P2RX7, NSMCE4A, USP30, LAMA3, KAT2B, PRKCB, SEPTIN11, DNAJC21, TMEM9B, NTM, RIN3, PTPRQ, RPL29, GXYLT1, STAB1, CHTF18, A1CF, KCNK10, NLRC5, TBX6, DMRTB1, WDR12, NUP54, SYPL2, MERTK, ENTPD7, NIPA1, USP25, DDHD1, RPUSD2, TTBK1, PRAG1, EIF2AK3, MUC22, SBF1, HNF1A, PLCZ1, ZNF471, ABI3BP, PI4KA, HEG1, ADGRG1, TRPM4, FRMD4A, TRRAP, ZNF618, CBARP, ZFYVE19, TNFAIP2, EPB41L4B, PRPF8, SIK3, CC2D2A, TCF12, PTPRC, MEI1, COL12A1, FKBP5, COL21A1, PPTC7, CEP164, FZD1, UROC1, ZFP2, KCNMA1, SFRP4, ZCCHC3, CFAP69, ANKMY1, PCNX2, RNF38, NOP9, TMEM179, ANKRD33, ZWINT, GNRH2, OPA3, LDLRAD3, COL11A1, MUC5B, MAF, FNBP4, CFTR, TBC1D5, PCNX3, PRKG1, PDZD7, ZNF598, LYPD6B, SF1, RNF145, ERCC1, NECTIN1, USP34, HSPBP1, PTPN18, RXRG, TIGAR, ACOXL, CFAP90, HMGB1, SERINC2, MAPRE1, LSS, C11orf65

Column: 41467_2022_35423_MOESM4_ESM.xlsx-S2-Unnamed_4
Caption: After IBD analysis and quality control, 40 trios were identified (39 EUR and **1**)  Supplementary Data 1-12
Genes (353): DUSP16, TIGAR, KCNG2, TMEM182, AUTS2, FAM149B1, SIGIRR, TMEM179, ABI3BP, DNAH12, C1QC, TPTE2, SBF1, PKDREJ, CACNA1A, ACYP2, TRAPPC3, PTPRC, ZNF680, CFTR, ATXN7, MAP3K1, ZNF589, OXA1L, RPL29, ZNF217, ADCY10, CRAT, WDR12, SACK1D, LHFPL7, ADARB1, AEBP2, PCNX3, VEZF1, ZNF212, LZTS3, GPSM1, NOTCH4, SENP7, HMGB1, HTT, RPS21, ZNF471, MAF, BAIAP2, FER, ENTPD7, AFG2B, VSIG10, RBFOX1, MOV10L1, PATE1, SCAF1, FKBP5, MYO1F, PWWP2B, IST1, SGK2, BEST1, COL12A1, COL6A2, NCOA6, MOG, NOP9, FRMD4A, RPL14, PSTPIP1, CHRNA3, FAM162A, STAB1, FMN2, TNFAIP2, EPB41L4B, USP34, WDR81, FDFT1, APOB, DHX30, ALKBH2, SLITRK5, GCLC, UGCG, HSPBP1, HEG1, NFE2L1, KCNMA1, MAPRE1, FAM149A, SEPTIN11, COL11A1, PIEZO1, APPL2, NIPA1, PODXL, CFAP90, HNF1A, SPPL2B, CKAP2, FN1, DST, KLF11, AK9, TTBK1, ZNF367, RRP36, KAT2B, ZC2HC1A, DCHS2, OTOGL, RALGAPA2, TICAM1, PDZD7, PRDM12, CTH, ZCCHC3, HAVCR2, MPRIP, ZNF783, SLC35F2, PTPRD, SFXN2, KLF17, NUBPL, ADAMTS16, BTBD10, ZNF618, SH3PXD2B, PTGDS, NAXE, COMTD1, PCDH15, PTPRQ, IRS1, TBC1D5, SLCO3A1, CC2D2A, TRPM4, DOCK2, SYPL2, ARHGEF19, DCP1B, G3BP2, GRIA1, SGIP1, FOXE1, GNRH2, SERINC2, NTM, MAGEF1, POLR2A, MLKL, GBX2, EIF2AK3, SLC40A1, MTCL1, GPX1, TCF12, LYPD6B, OSBP2, FNBP4, RXRG, PRPF8, SERPINH1, ANKRD40, ERAP1, PCDH12, LAMA4, CLEC17A, HCN2, LAMA3, SERINC5, DNASE1L2, BRI3BP, TP53AIP1, MUC5B, GID4, DMRTA2, SRCIN1, XRCC6, DNMT1, LONRF2, GXYLT1, TMEM9B, COL6A3, USP25, LSS, P2RY11, P2RX7, DNM3, AMMECR1L, DOP1A, SPIRE2, PRKD1, TBX6, COL21A1, USP30, KDM3A, CFAP69, LRRC59, LDLRAD3, PIGU, MERTK, IQGAP1, PPP2R5A, MMP8, TOP6BL, NSMCE4A, PPTC7, SMPD1, EDF1, PRAG1, PLCZ1, SF1, PAH, ZNF536, GRIN3B, FFAR4, NANOS1, TMEM121, DNAJC21, ANKDD1A, C11orf65, EMB, SAMD11, KRT9, NDUFAF5, MEF2A, ERCC1, ADGRG1, POT1, CENPP, PCNX2, ZFP2, FAN1, KCNK10, ALLC, ZFYVE19, MTHFD1L, KCNN2, HDAC2, NAGPA, ASB16, SLC39A14, TOX, PEAK1, ADAMTS8, HLA-F, AGAP1, FZD1, ZNF598, SYNGR1, MAST1, FUZ, C9orf153, RELN, STAT5A, FOXC1, CEP164, SH2D4A, LHFPL3, A1CF, CR1, NECTIN1, PCDHB10, OPA3, C6orf132, RNF145, TMEM39A, ZEB1, SOX1, ANKMY1, RSPO4, PRKCB, DDHD1, TCF4, CDKAL1, IRF2BPL, BTN2A1, MEI1, SOX30, YWHAQ, NADK, TBCD, DMRTB1, CBARP, VAV3, COBL, RNF38, CYP2S1, NUDT15, CNDP1, TMEM131L, ENDOV, THOC7, PRDM15, ANKRD33, PTPN18, MIS18BP1, SPTBN2, PILRB, PRSS37, AMPD3, RAB11FIP5, PIK3R1, MUC22, HIP1R, TUBB4B, MTG1, BCCIP, ACOXL, PRKG1, TAL1, PI4KA, TPP2, TRRAP, CARD10, TMEM52, TMPRSS15, CLSTN3, NUP54, ABCG1, ZWINT, WWC1, PTGS1, TNRC6B, RIN3, CHTF18, MCOLN3, NAPB, AP1G2, UROC1, TDRP, SFRP4, TSPAN8, HIRA, SURF1, SNX6, TFAP2B, PIK3IP1, SPACA3, TRAK1, FCHO2, SSBP3, SIK3, RBAK-RBAKDN, LLGL1, RPUSD2, HAVCR1, PLXDC2, IRAG1, C21orf58, NLRC5

Column: 41467_2022_35423_MOESM4_ESM.xlsx-S4-Unnamed_2
Caption: After IBD analysis and quality control, 40 trios were identified (39 EUR and **1**)  Supplementary Data 1-12
Genes (161): ATXN7, SEPTIN11, PPTC7, CARD10, IRF2BPL, UROC1, PRSS37, FKBP5, C21orf58, ACYP2, NECTIN1, MPRIP, MAF, MUC22, PLXDC2, DCP1B, OTOGL, SERINC5, DMRTA2, IQGAP1, SMPD1, DCHS2, ERAP1, NLRC5, CKAP2, PTPN18, KCNG2, OPA3, PWWP2B, USP25, DNM3, MEF2A, HDAC2, SLCO3A1, RIN3, POT1, RELN, SLC39A14, GPSM1, CEP164, PDZD7, C6orf132, MUC5B, HAVCR2, CNDP1, TUBB4B, RPL29, PODXL, PIK3R1, CFTR, ACOXL, PRKCB, RAB11FIP5, ZNF589, CYP2S1, TPP2, TAL1, NSMCE4A, OXA1L, SAMD11, SURF1, MTCL1, PIGU, VSIG10, TDRP, DNAH12, SIGIRR, AP1G2, MAGEF1, SERPINH1, SNX6, TMEM39A, ADARB1, DMRTB1, GCLC, EMB, RRP36, FNBP4, CHTF18, NFE2L1, SLC40A1, C11orf65, PSTPIP1, TMEM179, P2RY11, TBX6, MAP3K1, KCNN2, EPB41L4B, RPUSD2, IST1, SLC35F2, TTBK1, HNF1A, NTM, PILRB, MTG1, TMEM9B, ADAMTS16, SACK1D, CENPP, GXYLT1, PIK3IP1, APPL2, CHRNA3, RPL14, FMN2, HSPBP1, LYPD6B, WDR81, RNF145, TBC1D5, PRDM12, FOXC1, EIF2AK3, TFAP2B, TOP6BL, ADGRG1, PCDH12, SSBP3, TRPM4, SH2D4A, USP34, TP53AIP1, AEBP2, YWHAQ, FCHO2, OSBP2, NOP9, FZD1, LZTS3, GPX1, LHFPL7, RBFOX1, ASB16, HIP1R, FAM162A, FAM149A, SFRP4, PAH, TRAK1, PCDHB10, ZNF598, FDFT1, TPTE2, DDHD1, BRI3BP, UGCG, NOTCH4, ZFYVE19, COL6A3, COL11A1, SCAF1, FOXE1, TMEM52, ZNF217, ADAMTS8, CFAP69, PRAG1, VAV3, TMEM121

Column: 41467_2022_35423_MOESM4_ESM.xlsx-S4-Unnamed_3
Caption: After IBD analysis and quality control, 40 trios were identified (39 EUR and **1**)  Supplementary Data 1-12
Genes (160): PTPN18, NTM, TRPM4, DDHD1, OSBP2, SERINC5, TPP2, FCHO2, TMEM9B, EPB41L4B, LYPD6B, TP53AIP1, MAF, RBFOX1, SACK1D, CENPP, RPL14, ZNF217, VSIG10, SH2D4A, IQGAP1, C11orf65, EIF2AK3, SEPTIN11, BRI3BP, GXYLT1, RAB11FIP5, POT1, DMRTB1, OPA3, WDR81, ATXN7, ACOXL, SLC40A1, PAH, VAV3, ERAP1, CFAP69, LZTS3, PWWP2B, FKBP5, GCLC, TAL1, IRF2BPL, MEF2A, MPRIP, TMEM52, SAMD11, TBC1D5, SERPINH1, MTCL1, ADGRG1, CFTR, AEBP2, RNF145, SMPD1, USP25, PSTPIP1, SCAF1, CHTF18, ZNF598, TMEM39A, PCDH12, SLC35F2, SNX6, HDAC2, RELN, HSPBP1, DCHS2, PIK3R1, SLCO3A1, CNDP1, NOTCH4, TBX6, TUBB4B, UGCG, TPTE2, YWHAQ, UROC1, RPL29, OTOGL, PIGU, FOXC1, FAM162A, HNF1A, FOXE1, PRSS37, RPUSD2, OXA1L, TOP6BL, EMB, LHFPL7, TDRP, MUC5B, GPSM1, NFE2L1, USP34, MAP3K1, MTG1, MUC22, DNAH12, TRAK1, FNBP4, SIGIRR, SFRP4, PLXDC2, SLC39A14, CHRNA3, NECTIN1, AP1G2, P2RY11, CARD10, COL6A3, HIP1R, CKAP2, RIN3, SURF1, C21orf58, TMEM179, ZFYVE19, SSBP3, NOP9, PRAG1, IST1, NLRC5, PCDHB10, PODXL, PDZD7, COL11A1, PRKCB, TTBK1, DNM3, C6orf132, FMN2, PPTC7, NSMCE4A, KCNG2, ASB16, KCNN2, HAVCR2, CEP164, APPL2, FZD1, PRDM12, FAM149A, GPX1, CYP2S1, TMEM121, PIK3IP1, DCP1B, FDFT1, ACYP2, MAGEF1, TFAP2B, ADARB1, ZNF589, ADAMTS8, ADAMTS16, DMRTA2, RRP36

Column: 41467_2022_35423_MOESM4_ESM.xlsx-S8-Unnamed_7
Caption: After IBD analysis and quality control, 40 trios were identified (39 EUR and **1**)  Supplementary Data 1-12
Genes (39): FAN1, APOB, NOTCH4, SPTBN2, ANKDD1A, P2RX5, SH2B1, FAM162A, AMMECR1L, TBX6, C11orf65, TFAP2B, RAB11FIP5, ASB16, ZC2HC1A, CRAT, TTBK1, FNBP4, SURF1, COL11A1, FCHO2, STAB1, SENP7, LLGL1, FOXE1, TMEM131L, ACOXL, NCOA6, PPTC7, POLR2A, TAL1, BTN2A1, HLA-F, TMEM121, ABI3BP, USP30, A1CF, COL12A1, GPX1

Column: 41467_2022_35423_MOESM4_ESM.xlsx-S9-Unnamed_1
Caption: After IBD analysis and quality control, 40 trios were identified (39 EUR and **1**)  Supplementary Data 1-12
Genes (9): SURF1, TBX6, ASB16, AMMECR1L, FAN1, FNBP4, LLGL1, USP30, RAB11FIP5

Column: 41467_2022_35423_MOESM4_ESM.xlsx-S10-Unnamed_1
Caption: After IBD analysis and quality control, 40 trios were identified (39 EUR and **1**)  Supplementary Data 1-12
Genes (38): TMEM131L, TMEM121, CRAT, TBX6, GPX1, NCOA6, AMMECR1L, TTBK1, TFAP2B, POLR2A, SENP7, ANKDD1A, COL12A1, A1CF, C11orf65, ZC2HC1A, TAL1, NOTCH4, COL11A1, RAB11FIP5, USP30, ASB16, SH2B1, SPTBN2, FOXE1, ACOXL, SURF1, APOB, FAM162A, FAN1, STAB1, HLA-F, PPTC7, FNBP4, FCHO2, ABI3BP, BTN2A1, LLGL1
